Paper: PMC7862804
Gene lists read by software from the paper's tables and supplementary files (Rummagene). Names were converted to human gene symbols, whatever the organism studied; row order is not kept.

Column: cm9-134-008.nxml--Gene_name
Caption: variants in PNPLA3, TM6SF2, and MBOAT7 have been identified as risk loci for alcoholic cirrhosis.[4**1**]  Summary of gene variants associated with the presence and/or severity of NAFLDPNPLA3TM6SF2GCKRMBOAT7HSD17B13TCF7L2SREBF-2ADIPOQSH2B1
Genes (8): ADIPOQ, GCKR, HSD17B13, MBOAT7, PNPLA3, SH2B1, TCF7L2, TM6SF2
